Gene lists read by software from the paper's tables and supplementary files (Rummagene). Names were converted to human gene symbols, whatever the organism studied; row order is not kept.

Genes (14): TGOLN2 LAMP2 MGAT1 B4GALT1 BET1L YKT6 SDF4 SNAP29 STX5 GOLGA2 GALNT2 GALNT3 VAMP7 GOSR1
Column: v319.xml--Antibody

Paper: PMC10330844
